Source: Rummagene, which extracts columns of genes from supplementary tables. Genes are given as human symbols even where the study used another organism, and not in the table's order.

Genes (254): MVP, PLXDC2, OSR2, CD52, MAP3K14, IRF9, RAI14, SLC18A2, EPHX2, IFI27, WIF1, PTTG1, TNMD, MMP1, POF1B, MMP12, IL20RA, CCN5, GZMB, TMPRSS11E, SERPINA5, ISG15, AQP3, PKM, PRSS12, YARS1, KIF15, FLG, SLC46A3, TCIRG1, ALDH3A2, AKR1C3, FHL1, EMX2, ALDH1A1, C7, FCGBP, OLFML3, PLVAP, PIK3C2G, MSMB, GREM1, SBNO2, PIK3R1, CYP27B1, PGRMC2, TMEM254, IDE, SERPINB4, BCHE, LGALS3BP, VSNL1, BCAR3, CYP2J2, ID4, GAS1, PLP1, NAP1L3, SPTLC3, CDC25B, CYP4F2, MMP3, ANXA9, LCE2B, MCM10, CTNNBIP1, BAK1, AQP9, CCNB1, RARRES1, CCL22, HLF, PSORS1C2, GFUS, OASL, IL13RA2, IFI6, MCM5, CXCL11, CA2, AURKB, KIF20A, F3, S100A11, CST6, SERPINB3, SELE, CD207, CYP39A1, CORIN, CRCT1, LTF, GALNT6, TSPAN8, SCEL, UPP1, NOD2, RNASE4, CD1B, OMD, MSMO1, PARP12, CTSV, DEGS1, HSD11B1, DSG3, COMP, STK25, OAS3, SLC27A2, TYMP, GYS1, LTB4R, HPGDS, NDC80, KIF18B, TPI1, S100A7, LY6G6C, PON3, TRAPPC14, LY6D, DCN, SLC16A7, THY1, EIF4EBP1, ANGPTL4, IL12RB2, DDX6, WNT5A, DNASE1L2, CENPE, AKR1B10, CDH3, HSPA2, FOSL1, KRT16, KRT6A, C3orf52, KRTAP4-7, SPINK1, KREMEN2, CCL17, KRT6B, CH25H, SERPINB7, PXDN, SGCG, COCH, IRX4, CLDN1, GALNT12, ESF1, PLA2G2A, FABP7, PAQR4, KPLCE, SLC20A1, IRF7, TELO2, SCO2, PACSIN3, LPCAT1, GLRB, IL4R, CYBC1, LDAF1, FOSB, AKTIP, LYVE1, CXCL10, TTK, PDE4DIP, ITGA3, KRTAP1-3, ATP13A2, PI3, HOXA10, OGN, CCNA2, CCL18, SCGB2A1, CHP2, OAS2, BTC, MYO1F, IL32, IL37, PARD3, PTGDS, TCN1, NAP1L2, ANKRD6, PAIP2B, ABCA6, SLURP1, GSTM3, RAB31, ANG, RAI2, HS3ST3A1, KLK5, PCLAF, UBE2S, GAN, GPR171, APOL1, PDGFD, CKS2, FAM149A, FOXD1, HBB, TNC, PSG4, TNFRSF12A, DKK2, CPE, RRM2, S100A9, DLGAP5, CCR7, AGTR1, DTL, KRTAP1-1, APOBEC3B, PDGFRL, EXOC3, CDC20, S100A2, JCHAIN, PRSS53, DSC2, SLC7A5, FOXM1, RHOBTB1, S100A8, NCAPG, CDC42EP1, CDSN, C14orf132, SECTM1, RNF128, MMP27, SLC47A1, FBLN1, TMPRSS4, PIBF1, SLC31A2, AADAC, SGK1, ADAMDEC1, MKI67, ACADL, ZBED2
Column: Table2.XLSX-Sheet1-Supplementary_Table_S2_The_result_of_DEGs_screened_by_Batch_correction_and_RRA
Caption: Click here for additional data file

Genes (325): OMD, TIGAR, FLRT3, SELE, TYMP, UPP1, EN1, MMP9, VSNL1, GPX3, GNA15, TK1, NABP1, PMP2, CKS2, SPAG5, SLC47A1, ZNF23, BCL2A1, CASQ2, ARHGEF26, SVEP1, TTK, OSR2, JPT1, VNN1, TMC5, PRSS53, XAF1, GALNT6, OASL, ZWILCH, ARSF, PAQR4, PI3, BTC, CXCL1, LMOD1, PCSK1N, PCLAF, CCR7, RRM2, IFI27, SCUBE3, KIF11, CYP7B1, FBXO5, SERPINB4, CDT1, PLN, CACNB4, MAP3K14, S100A7, DES, CCL18, PLA2G3, NAP1L3, SLC68A1, ADH1B, CH25H, MMP12, NR1D2, CHI3L2, ST8SIA4, ISG15, MX1, S100A8, MYOC, PSENEN, HS3ST3A1, KIF18B, BMAL2, CENPE, LY6D, CCL22, GREM2, LGALS3BP, TSPAN8, KRT15, GPRASP1, CRLF1, NYNRIN, KRT16, S100A2, UBE2S, TACC3, CCN5, POLI, MKI67, CDKN3, NUAK1, SCGB2A1, PTGDS, SAMD9, CYP2J2, ZNF557, KIF20A, BCHE, USP18, FHL1, BATF3, WNT5A, IL15RA, CXCL11, LPCAT1, APOD, KRT6A, ANKRD36, CCNA2, KIZ, SLC14A1, SLC7A5, ACTC1, CCL17, CXCL9, TNN, FABP7, SH3TC1, RELB, MYH3, AQP3, ENDOG, RSAD2, TENM1, CDC20, GNRH1, SCO2, CLDN8, HOXB2, EMX2, TPBG, MMP1, IFI44L, ABCA6, NBEA, MPZL2, LTF, DENND4A, LCN2, PCOLCE2, PLA2G2A, CEP55, OAS1, SGCG, SCN7A, CCN2, CCR1, ABLIM3, CNGA1, PDZK1IP1, ANGPTL4, KLK6, TPPP3, LIPG, RAB23, MYH11, AKR1B10, CORO2B, APOBEC3B, NCAPG, SLFN12, FOSB, TGM1, P2RX1, MVP, TRIP13, ISG20, IFI6, HBB, RAB15, NDC80, STIP1, S100A12, EFHD1, ALDH1A1, KIF4A, CD1B, KRT6B, SPATA7, RGS1, SNRNP40, PHYHIP, CDCA3, PSMB10, DIAPH3, DSG3, CFAP69, GDF10, PEX13, S100A9, SPTLC3, RFWD3, SERPINA5, IFI35, NAP1L2, CDH3, PNPLA3, IRF7, ATP1A2, RASGRP1, NR2F1, MCOLN3, PRRG3, ZFPM2, SLC18A2, PIK3C2G, ADAMDEC1, UBE2M, KL, CA2, BIRC3, C7, TNNT2, LMNB2, ZBED2, FGFBP1, NOD2, KRT31, RCAN2, MELK, TCN1, CYBRD1, USP53, FOXD1, HELLS, RERGL, SOSTDC1, RHCG, ZBTB16, OIP5, DUSP2, MMP3, RAB31, ACADL, DPP3, CXCL10, MFAP5, FOSL1, TNC, FHOD3, ITM2A, IGFBP3, CCL2, TSPAN2, CTSC, GATB, CPE, ZNF471, ZNF329, SPRR2B, NR3C2, CCL8, SUSD5, LGR5, FOXM1, CDC25B, IL26, ENTREP1, NUDT2, OLFML3, RTP4, BCAR3, PLP1, PDZD2, THY1, MCM10, ZNF711, CLEC7A, SERPINB3, CBLC, CDC7, IL4R, KIF23, MGP, EHF, SPC25, GALNT12, LIF, MRTO4, NDNF, RAD51AP1, PUS1, IL13RA2, CXCL8, CCNB1, CDC45, PCP4, TLR2, BTN3A2, PNP, SGK1, PMEL, F3, FUT8, NRTN, CHN1, IL12RB2, DLGAP5, MICB, NETO2, WIF1, SAC3D1, IGFBP4, MFHAS1, RNF128, CDC42EP1, SHCBP1, TMPRSS4, SERPINB13, COCH, ASPA, SSPN, MYBL2, ZNF112, NELL2, EIF4EBP1, NPY1R, LRP4, SPINK1, TNMD, ID4, PLAU, AGTR1, LAMP3, PDGFRL
Column: DataSheet1.CSV--Supplementary_Table_S3_The_result_of_AD-trait_module_genes_from_blue_module_by_WGCNA
Caption: Click here for additional data file

Paper: PMC9330059
